Gene lists read by software from the paper's tables and supplementary files (Rummagene). Names were converted to human gene symbols, whatever the organism studied; row order is not kept.

Genes (6): CD38, CD4, CD8A, FAS, KLRK1, NCAM1
Column: nihpp-rs2813601v1.pdf-17-Markers

Paper: PMC10197726
